Paper: PMC4172896
Gene lists read by software from the paper's tables and supplementary files (Rummagene). Names were converted to human gene symbols, whatever the organism studied; row order is not kept.

Column: 12967_2014_244_MOESM3_ESM.doc-0-Abbreviations
Caption: protein profiling after transfection with miR-1 in SW480 cells (Figure 4A). Using software analysis, **3**  The differential proteins indentified by MS
Genes (27): ARHGDIA, CCDC57, CENPE, CFAP221, CHD8, COX5A, COX6B1, DST, ELOC, FKBP4, KRT1, KRT10, KRT2, KRT8, MAP6, MYH15, NDE1, PDIA3, PLA2G6, PSMA3, RPS12, STIP1, SYNE1, TAGLN, TARDBP, TUBA1B, VEPH1
